Paper: PMC13637068
Gene lists read by software from the paper's tables and supplementary files (Rummagene). Names were converted to human gene symbols, whatever the organism studied; row order is not kept.

Column: v1.xml-TABLE_1-Receptor
Genes (5): SSTR1, SSTR2, SSTR3, SSTR4, SSTR5
